Paper: PMC11111444
Gene lists read by software from the paper's tables and supplementary files (Rummagene). Names were converted to human gene symbols, whatever the organism studied; row order is not kept.

Column: 41598_2024_Article_62380.nxml-Table_3-GOI
Genes (13): EIF5A, FOXG1, OGG1, PARP1, RBFOX2, RPL10A, RPL29, RPS17, RPS6, SOX3, STAT4, TOMM7, WNT5A
